Paper: PMC11170899
Gene lists read by software from the paper's tables and supplementary files (Rummagene). Names were converted to human gene symbols, whatever the organism studied; row order is not kept.

Column: 12935_2024_3384_MOESM1_ESM.docx-2-Gene
Genes (22): SKP2, NEK2, CCNE2, PPP2R3B, AKT1, E2F1, CDC25A, DFFA, PLK1, CCNB1, CCNA2, CCND1, TEX19, CCNG1, CDK4, RHOA, CDK2, GAPDH, WEE1, MAP2K1, CCNE1, DDIT4
